Paper: PMC6006596
Source: Rummagene, which extracts columns of genes from supplementary tables. Genes are given as human symbols even where the study used another organism, and not in the table's order.

Column: 13023_2018_828_MOESM1_ESM.xls-Sheet1-Table_S1_List_of_80_pediatric_cataract_genes
Caption: independent search of PubMed literature (https://www.ncbi.nlm.nih.gov/pubmed). The gene list is shown in Additional file **1**  Table S1. List of 80 pediatric cataract genes. (XLS 36 kb)
Genes (79): COL4A1, CRYBA1, PXDN, CRYBA2, CRYBB3, RAB3GAP2, CRYAA, SLC33A1, CRYGS, GCNT2, CTDP1, NHS, EYA1, PEX11B, ERCC6, CRYBB1, RGS6, CRYGD, UNC45B, RAB3GAP1, TMEM70, FOXE3, TRPM3, WFS1, TRAPPC11, RAB18, PEX7, LONP1, FAR1, GFER, GJA3, ADAMTS18, HMX1, CRYAB, BFSP1, CRYBA4, TDRD7, TFAP2A, PAX6, MED25, LSS, VSX2, MAF, TBC1D20, COL11A1, CHMP4B, TMEM114, OCRL, ABCA3, CYP4V2, STX3, FYCO1, GJA8, JAM3, CAV1, HYCC1, LIM2, BCOR, CRYBB2, FTL, SIPA1L3, CRYGA, CRYGB, NDP, CYP27A1, GJA1, SIL1, IARS2, POLG, BFSP2, MIP, EPHA2, CLPB, GALK1, HSF4, SLC16A12, AGK, CRYGC, PITX3
